Paper: PMC8442460
Gene lists read by software from the paper's tables and supplementary files (Rummagene). Names were converted to human gene symbols, whatever the organism studied; row order is not kept.

Column: 13059_2021_2486_MOESM11_ESM.xlsx-TableS14_193_mappability_37_38-Gene
Caption: comprehensive analysis using NGS (Illumina) alone due to their repetitiveness [38] (see Additional file **11**)  Additional file 11: Table S10. Repeat percentage in 193 medical relevant genes
Genes (188): HBG2, SFTPA1, DAZ1, PMS2, CES1, PRDM9, IFT122, DND1, PRY2, FAM120A, CFHR3, GTF2I, GYPA, ZNF419, SIGLEC14, CRYBB2, LPA, GYPB, OPN1MW, FCGR3A, SPATA31C1, OR2T5, CISD2, GYPE, ROCK1, ACAN, PIK3CA, RHCE, CATSPER2, CSH1, COX10, PRY, RHD, ESRRA, PKD1, CYP2F1, CYP21A2, UNC93B1, FOXO3, OTOA, NAIP, KRT6A, DAZ3, UGT2B15, CFHR4, TMEM231, CHRNA7, MRC1, CFC1, TNXB, GTF2IRD2, OR4F5, DDX11, CDY2A, ZNF592, KIR3DL1, PRB1, TLR6, ALG1, MST1, HBA1, CFH, DPY19L2, CYP2A6, UGT1A5, STRC, RAB40AL, CHEK2, TRPA1, ACSM2B, NLGN4Y, CD177, ZNF674, ANAPC1, HBA2, PLEKHM1, GSTM1, GFRA2, SULT1A1, SSX7, HYDIN, CYP11B2, FCGR2A, CYP2D6, FOXD4, SMN2, RPS17, SAA1, TBX20, C4A, RHPN2, VCY, MYH6, ANKRD11, SMG1, TUBB2B, CDY1, PCDH11X, KRT6C, SDHA, HSFY1, FLG, PLG, CFC1B, UGT2B17, FUT3, C4B, RALGAPA1, HBG1, PLA2G10, LEFTY2, OCLN, AKR1C2, CLCNKA, OPN1LW, KIR2DL1, GON4L, NCF1, HP, SFTPA2, KRT86, KMT2C, HS6ST1, SUZ12, KIR2DL3, BPY2, PPIP5K1, WHR1, WDR72, MYH7, CR1, NOTCH2, DIS3L2, SLC6A8, NEB, TTN, TMLHE, TRIOBP, VWF, FCGR2B, SPTLC1, CEL, MUC5B, SMN1, PDPK1, KRT17, CFHR1, ABCD1, FCGR3B, IKBKG, TLR1, SPATA31F1, CYP11B1, PGAM1, CCL3L1, TSPY1, PROS1, FCGR1A, GBA1, KRT81, IDS, SDHC, RANBP2, CORO1A, CCL4L1, DAZ2, PHC1, RBMY1A1, ABCC6, F8, DUX4, PCDHB4, NLGN4X, ADAMTSL2, OR51A2, NOS2, IL9R, CYP4A22, GRM5, STAT5B, FANCD2, FLNC, DUOX2, CLCNKB, SRGAP2, TUBA1A, BCR, KRT6B
